Paper: PMC6117285
Source: Rummagene, which extracts columns of genes from supplementary tables. Genes are given as human symbols even where the study used another organism, and not in the table's order.

Column: 41467_2018_5310_MOESM4_ESM.xlsx-Sheet1-Unnamed_8
Caption: BGENIE reported minor allele frequencies (MAF) across the whole of UK Biobank (n = 4**8**)  SupplementaryData9
Genes (31): ARRDC3, NRXN1, RGS6, B3GLCT, LRFN5, DPYD, TCF4, CDH4, CABP1, KCNQ5, BRINP3, RSRC1, DCC, ASIC2, GRIK3, SNX29, TMEM182, GRM5, NBAS, TMEM106B, CELF4, BTN3A2, SLCO3A1, TENM2, TLE4, ASTN1, SHISA9, ERBB4, NEGR1, MEF2C, CNTNAP5

Column: 41467_2018_5310_MOESM7_ESM.xlsx-Sheet1-Unnamed_1
Caption: region-based analysis” and “Gene-set pathway analysis” sections, Table 2, Supplementary Table 6, Supplementary Data 6–**12**  SupplementaryData12
Genes (609): CRIPT, GRIN2B, GRIN2A, RPTOR, RGS14, NTRK1, CLU, GABRB1, LAMP5, BPTF, GABRR3, KCND2, DAG1, ARHGEF15, SNCA, BCAN, GRIK2, GLRA3, DAB1, SARM1, RTN4, CPT1C, RUFY3, TAOK2, CPEB1, ATP1A1, ARHGEF2, PLK2, MAPK1, NR1D1, KCNJ4, RELN, CALB1, ARHGAP32, CHRNA2, OPA1, KCNH1, CTNNA2, GABRG3, LIN7C, PICK1, OPRK1, GABBR1, KCNB2, VPS35, SYNGAP1, RBM8A, TIAM1, STRBP, SLC12A5, PLK3, SEPTIN11, BSN, CHRNA4, GABARAPL1, HTR5A, CACNA1A, ALOX5, GSK3B, EPS8, LMTK3, EPHA5, PNOC, PKP4, KCNJ12, SLC29A1, SYNPO, GNAZ, PI4K2A, EEF2K, HCN1, F2R, ATCAY, IGF2BP1, CHRM2, AKAP5, KCNIP3, CHRNG, P2RX1, CAMK2A, ACVRL1, KCNB1, ANK1, SEMA3A, AMIGO1, KCND3, NEURL1, ELFN1, CHRM1, PPP5C, GCHFR, UHMK1, BECN1, ZMYND8, CHRNE, AKT1, SNAP47, GABRR2, KHSRP, HPCA, STRN4, TANC1, NEFH, AZIN2, P2RX4, KCTD8, ANKS1B, PTEN, CHRNB4, PICALM, LIN7A, SPG11, IFT52, FXR1, GABRD, DTNBP1, PLXDC1, IL6ST, UBXN1, LYN, PPT1, PSD2, DISC1, GNAO1, CIB1, ASAP1, GABRA2, GRIN3A, ADGRB1, SEMA4F, APOD, ANK2, STAU1, GABRG1, BCR, CPNE6, DRD2, CAMK2G, EPHA7, NRXN2, STAT1, MYO1D, AGO2, GRIN3B, SLITRK6, SIGMAR1, CACNA1B, KCNC2, FUS, RARA, SHC4, GNAQ, ELOVL5, LRFN2, GRID1, CAMK2B, ANXA3, NELL2, SOS1, RPL28, PTPN5, CX3CL1, RGS12, RAB3GAP1, ABI1, TRPV1, LSM1, TXN2, RIN1, ARFGEF2, PPP1CA, SGCE, CPEB3, MT3, MTMR2, MAF1, GRIP1, CCK, RANGAP1, GAP43, CTNNB1, LRRK2, SOD1, NF1, SEMA4C, PCSK2, AKAP1, ACTN2, GHRL, GOPC, CPEB4, UTRN, CLIP2, BCAS1, ADA, TRAPPC4, ADAM10, OSBP2, MINK1, TAMALIN, IGSF9, AXIN2, CACNG5, KIRREL3, FZD3, ADD2, CPLX1, ZDHHC5, LRRTM4, PIAS3, LRRTM1, CNIH2, DPYSL2, SLC7A10, STRA6, RGS20, NTSR1, DRD4, SHANK1, PAK1, HOMER2, KPNA1, DBN1, DNAJC6, LPAR1, FBXO45, DLGAP2, GIPC1, RAP1GAP, P2RX3, ITGB1, GNB1, ZWINT, RAB17, BRINP3, GNAI2, CHRNB3, CHRNB2, CDK5, ABITRAM, MPDZ, IQSEC3, FGFR2, GNRH1, GABRB2, CNN3, HOMER3, CHRNB1, ADCY9, EIF4A3, CRTC1, MIB1, RAPSN, GRIN2D, RPS6, MAP4, FYN, CHRND, PSEN1, DBNL, STX3, KCNAB2, SPOCK1, DNM2, USP48, IL1R1, AXIN1, PALM, PREX1, ADCY2, NSMF, TPGS1, SAMD4A, GRM5, ITPR1, PENK, RGS8, PSD3, CNTNAP2, GLRX5, MAX, LRP1, ARC, CAMK2N1, KCNA2, ADNP, ARF1, GNAS, ADCY10, MOB4, ARF4, CAP2, NRG1, GLRA1, GRID2IP, HTT, NLGN2, CHRNA5, HTR3B, MAP1S, PTPRO, SRI, GPM6A, KIRREL1, GRIA1, SLC32A1, DNM3, GRID2, NGDN, CABP1, MAP1B, KCNA1, HCN3, SYN3, ZNF385A, CRHR2, GRIK1, KLHL20, SLC1A4, FAS, APBB1, CTTN, NPFF, GRM6, CNIH3, NPTN, ITGA8, TACR1, GABRA1, GABBR2, SHANK2, PTCH1, DLG4, KCNAB1, CAPRIN1, MYL7, CHRNA10, TUBB3, PDPK1, CBLN1, CHRM4, GABRR1, ADCY4, LZTS1, ILK, GRM2, PPARGC1A, COBL, HOMER1, GRIA4, GRM1, GLRX3, HTR2A, RUSC1, NRGN, CHRNA7, NPAS4, GRIK5, HNRNPK, OPRD1, PLCB4, GABRA5, JPH4, ATP1A2, CNTNAP4, KLHL17, LRP8, LRRC4C, CHRNA9, FARP1, SLC8A2, CNGA3, DLG1, PPP3CA, CHRNA1, DCLK1, RGS19, AVP, STRN, ADORA1, ARRB2, GRIK3, SSPN, SHARPIN, STX4, CHRM5, MUSK, KCNIP1, DLGAP1, MAPK8IP3, CACNA1C, CHRNA3, GNG13, BMPR1B, IGSF9B, MEF2C, CADPS2, KCNC1, LIN7B, HNRNPR, MARCKS, APOE, MLPH, DNER, APP, SLC8A1, DLG2, TRPM5, CAPN2, DNAJA3, MCRS1, NECTIN3, SPTBN1, NOS1, MAGI2, SLC17A7, ATAD1, PPP1R9A, KCTD16, SLC38A2, PURA, PDLIM5, LRFN3, GSK3A, ATP1A3, INPP5J, KCTD12, EEA1, CLSTN2, APC, ACAD9, NSG1, PTPRK, TP63, SEZ6, HTR2B, PTK2B, SLC1A3, GPER1, GPHN, CCL2, RAB8A, KCNJ14, EPHA4, BMPR1A, ITPR3, FAIM2, BRD1, SORT1, DVL1, SH2D5, ATXN1L, DMTN, KNDC1, MME, NCOA2, FEZ1, LRFN1, LRRC4, BNIP3, ERO1A, MTOR, GNB3, MYH10, ADRB2, ANXA5, NTRK2, ICA1, TSPO, DRD1, DAB2IP, PRKCG, SIPA1L1, GNG3, P2RY11, KCNN2, P2RY1, NCS1, ITPKA, WLS, CLSTN1, MAPT, CYBA, CHL1, NETO2, CANX, CACNG8, ARFGAP1, CHRM3, LRP4, EPHB3, HTR3A, NLGN1, COMT, SLC8A3, SLC5A7, PDYN, ARHGAP44, BMPR2, NUMA1, CNR2, ITGA3, LAMP1, NCDN, SORCS3, LRRC7, PDE4B, DPYSL5, CCR2, DICER1, CTNND2, ANXA9, LRRTM3, RET, TENM2, KCNK1, GLRX2, EPB41L3, GRIA2, GLRB, THY1, GABRA6, SHANK3, IFT57, YKT6, PPP1CC, DENND1A, P2RX6, AQP11, ZFYVE27, STRN3, SLC4A10, ASIC2, DLGAP3, OPRM1, MAPK8IP2, NETO1, GRK4, GABRG2, TRIM9, CTNND1, ALCAM, PCLO, NRXN1, PRSS12, MAPK8IP1, TH, GRIN2C, ARRB1, CPLX2, PALMD, NSF, TMUB1, CDK5R1, PRKAR2B, SCRIB, KCNE3, GRM3, SYT1, GABRA4, CTTNBP2, CHRNA6, LAMA2, DGKI, PJA2, FOXP2, URI1, LZTS3, AMFR, FBXO2, ADD3, RAB5A, SUMO1, IFT20, LRRTM2, ANK3, SLC17A8, KCNJ2, SKOR1, GRIN1, SRC, GABRP, SRCIN1, RAB27A, GRIK4, SNX14, LYNX1, SYNDIG1, PPP1R9B, SYNCRIP, BAIAP2, PTPRZ1, SACS, WFS1, TTLL7, ETV1, ALS2, EPHB2, ATXN10, SYNE1, PCDH8, GRM7, KLHL1, RACK1, PRR7, NCK2, GABRB3, CRHBP, EPHB1
